Paper: PMC10634128
Gene lists read by software from the paper's tables and supplementary files (Rummagene). Names were converted to human gene symbols, whatever the organism studied; row order is not kept.

Column: 12915_2023_1711_MOESM6_ESM.xlsx-up_regulated-gene
Caption: of the number of genes whose expression levels were significantly altered by vascularization identified 42**6**  Additional file 6: Table S1. Genes commonly upregulated by vascularization and their corrected p-values and average log2-fold changes are listed. The “upregulated” tab lists commonly upregulated genes and the “downregulated” tab lists commonly downregulated genes
Genes (32): GSE1, CHST10, EIF4EBP1, FRMD4B, GADD45G, PRRT2, JPT1, CYRIA, VAMP2, CNTNAP2, SLC1A2, EFNB2, BASP1, LINGO1, MEIS2, FGF13, CALM2, ATP6V1G2, ARL4D, H1-10, NSG1, DUSP4, TMEM35A, WDR74, TMEM185A, NTRK3, EEF1A2, PDXP, BCL11A, H3-3B, CAMKV, DTD1

Column: 12915_2023_1711_MOESM6_ESM.xlsx-down_regulated-gene
Genes (24): IGFBP5, GSN, CALR, APOE, MT-ATP6, IFITM3, GRN, RHOC, PLS3, DBI, EGR1, NPC2, SERF2, FOS, CD59, SDC2, RPS10, SPARC, FKBP10, GPI, MYL12A, SERPINH1, PKM, RHOA
